Paper: PMC12342166
Gene lists read by software from the paper's tables and supplementary files (Rummagene). Names were converted to human gene symbols, whatever the organism studied; row order is not kept.

Column: btaf352_supplementary_data.pdf-8-Gene
Genes (20): DFFA, RAB6A, ZMIZ1, FRG1, RNASEH2B, EIF4E, TRIM45, MET, NKAP, IQGAP1, USP8, CNBP, DEK, RPS28, RPL9, RDH11, IBTK, RPL5, BUB3, ITGA6

Column: btaf352_supplementary_data.pdf-8-Gene_1
Genes (20): EPS8, MSH2, SBDS, YAP1, CLTC, KDR, LGALS3, HIF1A, PIK3CA, IER3IP1, SDHD, CLIP1, TUBGCP6, ATF1, TRIP12, LACTB, CDH1, CD164, RAE1, FH
